Paper: PMC5985804
Gene lists read by software from the paper's tables and supplementary files (Rummagene). Names were converted to human gene symbols, whatever the organism studied; row order is not kept.

Column: ott-11-3205.nxml--Gene_symbol
Caption: power (p<0.0001) and the prominent log2-transformed expression level (log2 ratio: 3.38; Figure 2 and **Table 1**)  Summary of differentially expressed genes associated with cell adhesion identified in the transcriptome of nasopharyngeal carcinomaMUC4OMGTSPAN1FN1MUC16CLDN10MUC5ACCDH26POSTNLAMB1CHL1
Genes (11): CDH26, TSPAN1, CHL1, MUC4, LAMB1, MUC5AC, OMG, FN1, CLDN10, MUC16, POSTN
